Source: Rummagene, which extracts columns of genes from supplementary tables. Genes are given as human symbols even where the study used another organism, and not in the table's order.

Genes (5): GAPDH IL10 MAP1LC3A MX1 SMOC1
Column: toxins-16-00014.nxml-Table_1-Primer

Paper: PMC10819842
